Source: Rummagene, which extracts columns of genes from supplementary tables. Genes are given as human symbols even where the study used another organism, and not in the table's order.

Genes (7): CCR7 GAPDH IL1R1 KLRG1 LYZ TBXA2R UCN
Column: DataSheet_1.docx-1-Genes
Caption: Detailed clinical and demographic characteristics of patients and health controls could be found in **Table S1**  Click here for additional data file

Paper: PMC8242351
